Gene lists read by software from the paper's tables and supplementary files (Rummagene). Names were converted to human gene symbols, whatever the organism studied; row order is not kept.

Genes (1882): AASDHPPT, ABCA6, ABCB9, ABHD13, ABHD14B, ABHD15, ABHD17B, ABI2, ABI3, ABTB2, ACAD11, ACAD9, ACADSB, ACAT2, ACD, ACKR3, ACOT2, ACOT7, ACTR1B, ACTR3B, ACYP1, ADARB2, ADAT2, ADGRE5, ADGRG5, ADK, ADM5, ADPRM, ADPRS, ADRM1, AEBP1, AFF1, AGPAT3, AGPAT4, AGPS, AGRN, AHCYL1, AIFM1, AIM2, AIMP2, AKAP1, AKAP13, AKAP7, AKAP8, AKIRIN2, AKR1A1, AKR7A2, ALAS1, ALDH2, ALDOA, ALKBH7, ALMS1, ALS2, ALYREF, ANAPC16, ANAPC4, ANG, ANGEL1, ANGPTL6, ANKRD10, ANKRD17, ANKRD28, ANKRD29, ANKZF1, ANXA2R, ANXA4, ANXA7, AP1B1, AP1M1, AP1S1, AP2B1, AP4B1, APEX2, APOL2, APP, APPBP2, APTX, AQP9, ARAP1, ARHGAP17, ARHGAP30, ARHGAP31, ARHGAP33, ARHGAP9, ARHGDIB, ARHGEF1, ARHGEF17, ARHGEF6, ARHGEF7, ARIH1, ARL2, ARL5B, ARMCX3, ARRB1, ARRB2, ARRDC1, ARRDC2, ARV1, ASAH1, ASAH2B, ASF1A, ASPHD2, ASPM, ATAD2, ATF3, ATG14, ATG16L2, ATG4A, ATG9A, ATMIN, ATOSA, ATOX1, ATP10D, ATP11C, ATP1A1, ATP1B1, ATP2C1, ATP5F1E, ATP5IF1, ATP5ME, ATP5MG, ATP5MJ, ATP5PF, ATP6V0A1, ATP6V1C1, ATPAF1, ATPSCKMT, ATR, AUP1, AURKA, AZIN1, B3GALT6, B4GAT1, BANP, BCAR1, BCAT1, BCCIP, BCL2L15, BCL7C, BCO1, BCOR, BEND4, BEST1, BET1, BHLHE22, BID, BLCAP, BLK, BLOC1S2, BLOC1S6, BLVRB, BMAL2, BMS1, BORCS6, BPNT1, BPNT2, BPTF, BRD3OS, BRIX1, BTBD2, BTBD3, BTG3, BTLA, BTN2A1, BTN3A1, BTN3A3, BUB3, BYSL, BZW1, C11orf68, C12orf57, C12orf60, C18orf54, C19orf44, C19orf53, C1GALT1C1, C1QBP, C1orf174, C1orf35, C21orf58, C2orf69, C2orf92, C3orf18, CA2, CAB39, CACNB3, CAD, CALCOCO1, CALCOCO2, CAMK2D, CAMK2G, CAMKK2, CAPN2, CAPS, CARD14, CARMIL1, CASP7, CAST, CAT, CBFA2T2, CBL, CBX5, CBX7, CCDC107, CCDC110, CCDC14, CCDC142, CCDC167, CCDC18, CCDC198, CCDC24, CCDC28B, CCDC85B, CCDC88B, CCDC88C, CCNA2, CCND1, CCND3, CCNE1, CCNI2, CCNL1, CCNT1, CCNYL1, CCR7, CCRL2, CCT4, CCT5, CD164, CD244, CD274, CD300A, CD37, CD38, CD40, CD46, CD52, CD74, CD79B, CD82, CD83, CD96, CDC16, CDC25B, CDC25C, CDC42BPA, CDC42EP2, CDC42EP4, CDC42SE2, CDC50A, CDC6, CDCA3, CDCA5, CDK10, CDK13, CDK17, CDK2, CDK5R1, CDK5RAP3, CDKN1A, CDKN2C, CDKN2D, CDKN3, CDT1, CEMIP2, CENPP, CENPQ, CENPV, CENPW, CENPX, CEP135, CEP55, CERT1, CFAP68, CFAP73, CHAC2, CHD1, CHD6, CHIC1, CHL1, CHLSN, CHMP2A, CHMP4B, CHSY1, CIAO2A, CIITA, CILK1, CISH, CKAP2, CKLF, CLCN6, CLCN7, CLDN15, CLDN20, CLEC2D, CLIP2, CLK4, CLSTN1, CLTB, CLUL1, CLYBL, CMPK2, CNKSR3, CNN3, CNNM4, CNST, COA3, COA7, COG2, COG7, COLQ, COMMD1, COMMD10, COMMD4, COMMD8, COPG1, COPRS, COQ3, COQ8B, CORO1B, CORO6, COX14, COX20, COX6B1, CPEB3, CPM, CPSF1, CPXM1, CRB3, CRIM1, CRYBG3, CSE1L, CSNK1D, CSNK1E, CSNK2A3, CSRNP1, CSTF1, CSTF2, CTC1, CTIF, CTNNAL1, CTR9, CTTN, CUEDC2, CUL4A, CWC22, CXorf38, CYBC1, CYP2R1, CYP2U1, CYRIB, CYS1, CYTH2, CZIB, DAZAP2, DBF4, DBF4B, DBNDD1, DBNL, DCLRE1B, DCPH1, DCTN1, DDB1, DDB2, DDHD2, DDI2, DDX17, DDX28, DDX42, DDX60, DDX60L, DELE1, DENND1B, DEPDC1B, DESI2, DFFA, DGKE, DHRS12, DHRS7B, DHX29, DHX34, DHX37, DHX57, DHX58, DIAPH3, DIP2A, DLAT, DLGAP4, DLGAP5, DMAC1, DMPK, DNAH1, DNAJB5, DNAJC17, DNAJC18, DNAJC2, DNHD1, DOCK11, DPAGT1, DPH2, DPM1, DPM3, DR1, DRC4, DTNBP1, DTX3, DUSP10, DUT, DYNC1LI2, DYNC2I1, DYRK1B, DZANK1, E2F2, E4F1, EAF2, EBF1, EBI3, EBP, ECHDC1, ECI2, EDRF1, EED, EIF1AX, EIF2AK1, EIF2AK2, EIF2B3, EIF2S2, EIF3J, EIF3M, EIF4G1, EIF4G2, EIF5, EIF5B, EIF6, ELF1, ELF4, ELP6, EMC2, EMC8, EME2, EMG1, EMID1, EMILIN2, EML2, ENDOD1, ENDOG, ENO3, EOGT, EP300, EPB41, EPB41L5, EPDR1, EPG5, EPSTI1, ERAL1, ERCC5, ERCC6L, ERI3, ERICH1, ERLEC1, ERO1B, ESAM, ESCO1, ESCO2, ETFB, ETNK1, ETV3, ETV4, EVA1B, EVI2A, EXO5, EXOC8, EXOSC2, EXOSC3, EZH1, EZH2, F12, F13A1, F2RL3, FAABTP, FAAP20, FAF2, FAIM, FAM107B, FAM114A2, FAM168A, FAM174B, FAM193B, FAM199X, FAM217B, FAM221A, FANCB, FANCE, FANCG, FAR2, FARS2, FASTKD2, FBL, FBLN5, FBN1, FBXO10, FBXO11, FBXO30, FBXO5, FBXW7, FBXW9, FCHO1, FCMR, FCRLB, FEM1C, FGD2, FGD3, FGF11, FGFR4, FGL2, FHIP2A, FHIP2B, FIG4, FIP1L1, FKBP3, FKBP4, FLI1, FLNA, FNDC3B, FOXK1, FOXK2, FOXRED2, FSAF1, FSCN1, FTSJ1, FUNDC1, FUOM, FUT4, FXN, FXYD2, FZD1, FZD5, GADD45B, GAK, GALK1, GALK2, GALNT10, GALT, GAPT, GAR1, GATA3, GATAD2A, GATB, GBP1, GBP3, GCC1, GCHFR, GCNT1, GDI1, GEMIN6, GFPT1, GGA1, GGA3, GGCX, GGH, GHITM, GIMAP1, GLDC, GLRX2, GLRX3, GLT8D1, GMFG, GMNN, GMPR, GMPR2, GNA15, GNAI3, GNAL, GNPNAT1, GOLGA1, GOLT1B, GOPC, GOSR2, GP1BA, GPATCH8, GPBP1, GPI, GPN2, GPR108, GPR155, GPR180, GPR68, GPS1, GRAMD1A, GRIPAP1, GRK5, GRN, GRWD1, GSAP, GSE1, GSN, GSPT2, GSS, GSTP1, GSTZ1, GTF2F2, GTF3C4, GTPBP4, GUCY1B1, H1-2, H2AZ2, HAAO, HACD3, HAUS8, HBEGF, HDAC1, HDDC2, HDDC3, HEATR3, HELZ2, HENMT1, HERC6, HERPUD1, HERPUD2, HES1, HES6, HEXB, HEXIM2, HEY1, HGD, HGS, HIGD2A, HINFP, HIPK2, HIVEP1, HJURP, HMBOX1, HMCES, HMGB1, HMGB2, HMMR, HNRNPA2B1, HNRNPC, HNRNPF, HNRNPH1, HNRNPH2, HNRNPH3, HNRNPM, HNRNPU, HNRNPUL2, HOMEZ, HOOK1, HOXB2, HPCAL1, HPS1, HPS4, HS1BP3, HSD11B1L, HSD17B10, HSD17B14, HSD17B4, HSH2D, HSPA13, HSPA4, HSPD1, HSPH1, HTATSF1, HUWE1, HYLS1, IDH2, IDH3B, IDS, IER5, IFFO1, IFFO2, IFI44, IFI44L, IFIH1, IFIT2, IFIT3, IFIT5, IFITM2, IFT20, IGHMBP2, IGIP, IKZF1, IKZF2, IKZF3, IL10RA, IL10RB, IL15, IL15RA, IL18BP, IL1RAP, IL2RB, ILF3, ILRUN, IMP4, ING3, ING4, INKA2, INO80, INO80D, INPP5A, INPP5B, INPP5E, INTS13, INTS14, INTS6, IP6K1, IQCC, IQCK, IQSEC1, IQUB, IRAK2, IRAK3, IRF2, IRF2BPL, IRS1, ISOC1, ISYNA1, ITGAE, ITGAL, ITM2A, ITPR2, ITPRID2, ITPRIP, IZUMO4, JDP2, JMJD7-PLA2G4B, JMY, KAT2A, KAT6A, KAT6B, KAT8, KCNIP4, KCNK6, KCNN4, KCTD5, KDM4B, KDM6B, KDSR, KIAA1217, KIF11, KIF18A, KIF18B, KIF21B, KIF2C, KIF3B, KIF5B, KLF10, KLF6, KLHDC3, KLHL17, KMT2C, KRCC1, KYAT1, KYAT3, KYNU, LAMP2, LAMTOR1, LAMTOR2, LAMTOR3, LAMTOR4, LAPTM5, LARP7, LAT2, LAX1, LCLAT1, LEO1, LETMD1, LFNG, LIG3, LITAF, LMTK3, LNPEP, LNX2, LONP1, LPAR2, LPAR3, LRCH1, LRP2BP, LRRC20, LRRC40, LRRC75B, LRRC8A, LRSAM1, LRTOMT, LSM10, LSM3, LSM4, LSM5, LSM6, LSM8, LTN1, LUC7L, LUC7L3, LY86, LY9, LYAR, LYPD5, LYRM4, LYRM7, LYSMD2, MACO1, MAD1L1, MADD, MAGED1, MALT1, MAN1A1, MANEA, MAP1S, MAP2K2, MAP3K1, MAP3K13, MAP3K2, MAP3K20, MAP3K3, MAPK8IP3, MAPKAP1, MARCHF3, MARCHF9, MARCKSL1, MARK3, MAST3, MAVS, MAX, MBD5, MBLAC1, MBNL2, MBNL3, MBTPS2, MCL1, MCM10, MCM3, MCM4, MCM7, MCMBP, MCOLN1, MCTP1, MCTP2, MCU, MDFIC, MDGA1, MEA1, MECP2, MECR, MED21, MED7, MED8, MEF2A, MEGF8, MEGF9, MEI1, MELTF, METTL13, METTL4, METTL8, MFAP1, MFHAS1, MFN2, MFSD8, MGAT2, MGAT3, MIA3, MICAL1, MID1IP1, MIDEAS, MIF4GD, MINAR1, MIPEP, MIS18A, MKNK2, MLF2, MLST8, MLX, MMAB, MMD, MMGT1, MMP15, MND1, MNX1, MOB2, MOB3A, MORF4L1, MPHOSPH10, MPLKIP, MRFAP1L1, MRM2, MRM3, MRPL11, MRPL13, MRPL14, MRPL15, MRPL16, MRPL17, MRPL18, MRPL19, MRPL20, MRPL21, MRPL22, MRPL24, MRPL27, MRPL3, MRPL34, MRPL35, MRPL40, MRPL46, MRPL47, MRPL58, MRPS12, MRPS15, MRPS2, MRPS27, MRPS31, MRPS34, MRPS6, MRPS9, MSH2, MSI2, MSL3, MSMO1, MSRB1, MSS51, MSX1, MTA2, MTCH2, MTERF3, MTF1, MTIF2, MTLN, MTMR11, MTTP, MVP, MYH9, MYO18A, MYO6, MYO9A, N4BP1, N4BP2L1, NAA10, NAA30, NAA35, NAALADL1, NACC2, NAF1, NAIF1, NANP, NARS1, NAT14, NAT9, NAXE, NBAS, NBL1, NCAPD2, NCAPG, NCK2, NCLN, NCOA2, NCOA5, NDC80, NDUFA12, NDUFA13, NDUFA8, NDUFAF2, NDUFAF6, NDUFAF8, NDUFB1, NDUFB3, NDUFB4, NDUFS1, NDUFS5, NEIL1, NEK11, NEK2, NEK6, NELFA, NENF, NET1, NETO1, NEURL3, NEUROG2, NFIL3, NFX1, NFYB, NGLY1, NID1, NINJ1, NIPA2, NKAP, NKTR, NLRC3, NME1, NME3, NME9, NNT, NOD2, NOL7, NOP10, NOP53, NOP9, NOPCHAP1, NOTCH1, NPHP4, NPM3, NPRL3, NR1H2, NRAS, NSMCE1, NT5E, NTAQ1, NTRK2, NUCLEOLIN, NUDCD2, NUDT1, NUDT15, NUDT2, NUDT22, NUDT7, NUDT9, NUF2, NUFIP2, NUMB, NUP155, NUP58, NUP98, NUS1, NXF1, OAS1, OAS2, OAS3, OCRL, OGT, OPA3, ORC5, ORMDL2, OSBPL3, OSBPL7, OTUB1, OTUD1, OTUD3, OTUD6B, OVGP1, OXER1, OXSM, P3H1, PABPC1L, PABPC3, PAF1, PAFAH1B3, PAICS, PAIP2, PAK1IP1, PAK2, PANK1, PAQR6, PARD3, PARL, PARP14, PARP2, PARP3, PARPBP, PARS2, PARVB, PBRM1, PCED1A, PCIF1, PCLAF, PCMT1, PCMTD1, PCYOX1L, PDCD2L, PDE4B, PDE8A, PDGFB, PDIA4, PDLIM1, PDLIM5, PDP1, PDSS1, PEPD, PER1, PEX14, PFKL, PGLS, PGPEP1, PHACTR4, PHB1, PHB2, PHF14, PHF23, PHF6, PHIP, PHLPP1, PI4K2A, PIDD1, PIF1, PIGF, PIGK, PIGN, PIGQ, PIGV, PIH1D1, PIK3R1, PIK3R5, PIM1, PIM2, PIN4, PITPNC1, PKIG, PLA1A, PLA2G6, PLAAT4, PLAGL1, PLCD3, PLCG2, PLD1, PLEC, PLEK, PLEKHB2, PLEKHG2, PLEKHG7, PLEKHH3, PLEKHM2, PLIN2, PLK1, PLSCR1, PLXNB2, PMAIP1, PNPLA7, POFUT2, POLA2, POLB, POLD2, POLD4, POLE2, POLH, POLR1F, POLR2I, POLR3E, POLR3GL, POLR3K, POMT1, POP4, POP5, POP7, POU2F2, PPARD, PPFIA4, PPFIBP2, PPIA, PPIH, PPM1B, PPM1F, PPM1G, PPP1R15B, PPP1R26, PPP1R3E, PPP2CA, PPP2CB, PPP3CA, PPP4R1, PPP6C, PPT1, PRDM1, PRDX5, PRDX6, PRG4, PRICKLE3, PRMT3, PRMT6, PRNP, PROCA1, PRP4K, PRPF18, PRPF19, PRPF38A, PRPF38B, PRPF40B, PRPS2, PRPSAP1, PRR11, PRR7, PRRG4, PRXL2C, PSD4, PSMA2, PSMB2, PSMB4, PSMC4, PSMC5, PSME4, PSMG4, PSPC1, PSRC1, PTAFR, PTCD2, PTGES2, PTK2B, PTOV1, PTPN2, PTPN6, PTRH2, PURA, PURB, PUS1, PUSL1, PWWP2A, PWWP2B, PYROXD1, QKI, QPRT, QSOX2, RAB11FIP2, RAB11FIP4, RAB12, RAB20, RAB21, RAB24, RAB30, RAB33A, RAB9A, RAB9B, RAD23A, RAD51, RAI1, RALGAPA2, RALGPS1, RALGPS2, RAN, RANBP2, RAP2A, RAP2C, RAPGEF2, RAPGEF5, RARA, RARS1, RB1, RBBP5, RBBP6, RBBP8, RBCK1, RBL2, RBM14, RBM18, RBM28, RBM4, RCBTB1, RCCD1, RDH10, RDH14, RELCH, RENBP, RERE, RETREG3, REXO1, REXO2, RFC3, RFC4, RFESD, RFK, RFNG, RFX2, RFXANK, RGCC, RGS10, RGS19, RHBDF2, RHOB, RHOBTB2, RHOC, RHOQ, RHPN1, RHPN2, RIC1, RIC8B, RIMS3, RIOK1, RIOK3, RIOX2, RIPOR1, RIPPLY3, RMC1, RMI1, RNASEH2B, RNASEL, RNASET2, RNF122, RNF135, RNF169, RNF187, RNF213, RNF220, RNF38, RNF44, RNF6, RNLS, RNPC3, RO60, ROGDI, RP9, RPAIN, RPL21, RPL27A, RPL29, RPL34, RPL37, RPL37A, RPL41, RPL5, RPL6, RPL7A, RPP25L, RPP38, RPS11, RPS13, RPS24, RPS6KA2, RPS6KA3, RPS6KB2, RPS6KC1, RPS8, RPSA, RRAGA, RRAS, RRP36, RSAD2, RSPH9, RTKN, RTL10, RTL8A, RTN2, RTN3, RUBCN, RUBCNL, RUNX1, RUNX3, RYBP, RYK, S100A4, S100A6, SAA1, SAC3D1, SACK1D, SAMD10, SAMD11, SAMD4B, SAMD9, SAMD9L, SAP30L, SASH1, SASS6, SCAMP4, SCARB1, SCIMP, SCML1, SDHAF1, SDHAF2, SDHAF3, SEC14L1, SEC24A, SEC63, SEH1L, SELENOF, SELENOO, SEM1, SEMA4C, SEMA7A, SENP7, SENP8, SEPSECS, SEPTIN8, SERF2, SERINC1, SERINC2, SERPINI1, SETBP1, SETDB1, SETDB2, SF3B1, SFI1, SGMS1, SGMS2, SGPP2, SH2B1, SH2D5, SH3BP1, SH3GL1, SH3PXD2A, SH3RF3, SH3YL1, SHANK2, SHFL, SHMT1, SIDT1, SIDT2, SIN3B, SIVA1, SKIC8, SLAMF1, SLAMF7, SLC10A7, SLC12A2, SLC12A6, SLC16A13, SLC16A3, SLC16A5, SLC25A1, SLC25A10, SLC25A11, SLC25A16, SLC25A17, SLC25A22, SLC25A28, SLC25A39, SLC25A4, SLC26A2, SLC26A6, SLC27A1, SLC27A5, SLC2A6, SLC35E4, SLC37A1, SLC38A2, SLC39A3, SLC41A3, SLC44A2, SLC45A3, SLC46A3, SLC49A4, SLC50A1, SLC5A3, SLC68A1, SLCO5A1, SLK, SLTM, SLX4, SMAD7, SMAD9, SMAP1, SMARCA4, SMC2, SMCO4, SMIM12, SMIM13, SMIM19, SNAI3, SNAP29, SNAPC4, SNAPC5, SNAPIN, SNF8, SNIP1, SNN, SNRNP25, SNRNP35, SNRPA, SNRPD1, SNRPD2, SNU13, SNX10, SNX11, SNX17, SNX2, SNX24, SNX4, SOCS4, SOCS5, SON, SORBS3, SORL1, SOX9, SP140, SPAG1, SPATA13, SPATA2, SPATS2L, SPCS3, SPDYA, SPG7, SPIN3, SPINT1, SPRY1, SPRY2, SPRY4, SPTSSA, SREBF2, SREK1, SRFBP1, SRR, SRSF3, SRSF5, SRSF7, SS18, SSH1, SSR1, SSR2, SSRP1, ST3GAL1, ST3GAL2, ST6GAL1, ST7, ST8SIA4, ST8SIA5, STAMBPL1, STAP1, STARD13, STAT1, STAT2, STEAP3, STIM1, STK10, STK16, STK36, STMN1, STOML2, STRN, STX16, STX1A, STX2, STX3, STXBP2, STXBP5, SUCLA2, SUCLG1, SUGP2, SUN1, SUPT4H1, SURF2, SURF6, SWI5, SWT1, SYBU, SYNM, SYPL1, TADA3, TAF1A, TAF5, TAOK3, TAPT1, TATDN3, TAX1BP3, TBC1D10C, TBC1D17, TBC1D22B, TBC1D9, TBX19, TCIRG1, TCTA, TCTN3, TDP2, TEFM, TESK2, TEX30, TEX9, TFAP4, TFB1M, TFB2M, TFEB, TGFB1I1, TGFBR3, TGFBRAP1, TGS1, THAP1, THEM6, THOC1, THRAP3, THSD1, THUMPD2, THYN1, TIA1, TIAL1, TICAM1, TICRR, TIGAR, TIMELESS, TIMM10, TIMM21, TIMM8B, TIPIN, TJAP1, TJP2, TKFC, TLCD1, TLR1, TM7SF2, TM9SF2, TM9SF3, TMA16, TMCC3, TMED7, TMED8, TMEM117, TMEM123, TMEM126B, TMEM134, TMEM138, TMEM140, TMEM141, TMEM143, TMEM150A, TMEM167A, TMEM177, TMEM181, TMEM184C, TMEM186, TMEM209, TMEM219, TMEM268, TMEM38A, TMEM39A, TMEM43, TMEM64, TMEM68, TMEM80, TMEM81, TMEM86B, TMEM8B, TMEM91, TMOD1, TMUB2, TMX4, TNFAIP8, TNFRSF11A, TNFRSF13B, TNFRSF17, TNFRSF9, TNFSF10, TNFSF12, TNFSF13B, TNIK, TNK2, TOP1, TOP6BL, TOR1AIP2, TP53I3, TPD52, TPMT, TPRKB, TPST1, TPT1, TRAF5, TRAK1, TRAM2, TRANK1, TRAPPC2L, TRAPPC6A, TRAPPC8, TRDMT1, TRERF1, TRIAP1, TRIM13, TRIM21, TRIM22, TRIM33, TRIM38, TRIM44, TRIM46, TRIM56, TRIM65, TRIO, TRIP13, TRIP4, TRIP6, TRIR, TRMT1, TRMT5, TRNT1, TRPS1, TRPV2, TRUB1, TSC22D2, TSC22D3, TSEN15, TSNAX, TSPAN33, TSPAN4, TSPO, TSPYL5, TSSC4, TSTD1, TTC1, TTC7A, TTC9, TTK, TTYH3, TUBB4B, TUBG1, TUG1, TULP4, TUT7, TXN2, TXNDC12, TXNDC17, TXNDC5, TXNDC9, TYK2, TYSND1, UAP1L1, UBA1, UBA52, UBA7, UBALD1, UBAP1, UBE2D2, UBE2D4, UBE2E1, UBE2E2, UBE2J1, UBE2K, UBE2L6, UBE2T, UBE3D, UBIAD1, UBL7, UBN1, UBN2, UBQLN1, UBXN1, UBXN4, UCHL5, UCN, UGP2, UHMK1, UNC119B, UNC13D, UNK, UPF1, UQCR10, UQCRB, USF2, USP14, USP16, USP22, USP25, USP38, USP6NL, UTP11, UTP3, UTRN, UVSSA, UXT, VAMP1, VAMP5, VBP1, VCPIP1, VIM, VNN2, VPS13C, VPS25, VPS36, VPS41, VPS4B, VPS54, VSTM4, VTA1, VWCE, WASHC2C, WASHC4, WBP1L, WDR13, WDR18, WDR24, WDR4, WDR44, WDR45B, WDR59, WDR73, WDR97, WIPF1, WNT10A, WRN, WSB1, XAF1, XPO4, XPR1, XRCC5, XRN1, XYLB, XYLT1, YAE1, YIPF5, YJU2B, YLPM1, YME1L1, YPEL3, YRDC, YWHAG, YWHAZ, ZBED4, ZBED5, ZBED8, ZBTB33, ZBTB34, ZBTB38, ZBTB39, ZBTB41, ZBTB42, ZBTB45, ZBTB5, ZC3H12A, ZC3H12B, ZC3H12D, ZC3H18, ZC3HAV1L, ZC3HC1, ZCCHC17, ZCCHC18, ZCWPW2, ZDHHC13, ZDHHC2, ZDHHC8, ZFAND3, ZFAT, ZFP3, ZHX2, ZMAT3, ZMAT5, ZMIZ2, ZMPSTE24, ZMYND11, ZNF101, ZNF106, ZNF134, ZNF181, ZNF214, ZNF215, ZNF22, ZNF225, ZNF232, ZNF239, ZNF256, ZNF266, ZNF280C, ZNF280D, ZNF283, ZNF292, ZNF30, ZNF316, ZNF32, ZNF333, ZNF350, ZNF354C, ZNF404, ZNF407, ZNF41, ZNF418, ZNF432, ZNF441, ZNF444, ZNF446, ZNF507, ZNF524, ZNF543, ZNF57, ZNF579, ZNF580, ZNF581, ZNF585A, ZNF597, ZNF598, ZNF606, ZNF616, ZNF629, ZNF646, ZNF687, ZNF692, ZNF699, ZNF700, ZNF74, ZNF740, ZNF75A, ZNF75D, ZNF772, ZNF789, ZNF792, ZNF800, ZNF827, ZNF830, ZNF831, ZNF878, ZSCAN16, ZSCAN21, ZSWIM8, ZW10, ZWILCH, ZWINT, ZXDA
Column: 41467_2019_13762_MOESM11_ESM.xlsx-Supplementary_Data_8-Unnamed_1; 41467_2019_13762_MOESM10_ESM.xlsx-Supplementary_Data_7-Unnamed_1
Caption: this we fitted interactions between the predicted expression of both genes. From this analysis 2**8**  Supplementary Data 8

Genes (54): ACCS, ADAM15, AEBP1, ANKLE1, C11orf21, C20orf204, CCDC126, CHI3L2, CHURC1, CSTB, CYP4V2, DNAAF19, DPYSL4, ERAP2, F13A1, FAM167A, FAM53A, FUT4, GNA12, GSTM1, IL19, INSL3, LDHC, LIAT1, METTL27, MXRA7, NMNAT3, NR2F6, NUDT2, OGDHL, OXTR, PARD6G, PEX6, PKHD1L1, PRPF6, RBMS2, SERPINB10, SIRAL2, SLFN5, SPRYD4, SYNGR1, SYNGR3, TEF, TIMM10, TLE6, TRIM47, TRIT1, TYW2, UGT2B17, ULK4, VLDLR, VSIR, WDR97, ZC2HC1A
Column: 41467_2019_13762_MOESM11_ESM.xlsx-Supplementary_Data_8-Unnamed_2; 41467_2019_13762_MOESM10_ESM.xlsx-Supplementary_Data_7-Unnamed_2
Caption: this we fitted interactions between the predicted expression of both genes. From this analysis 2**8**  Supplementary Data 8

Genes (1498): ABCA6, ABHD14B, ABHD15, ABHD17B, ABI2, ABI3, ABTB2, ACAD11, ACAD9, ACADSB, ACD, ACKR3, ACOT2, ACTR1B, ADARB2, ADAT2, ADGRE5, ADGRG5, ADK, ADM5, ADPRM, ADPRS, AEBP1, AFF1, AGPS, AGRN, AHCYL1, AIM2, AIMP2, AKAP1, AKAP13, AKAP7, AKAP8, AKR1A1, AKR7A2, ALDH2, ALKBH7, ALMS1, ALS2, ANAPC16, ANAPC4, ANGEL1, ANGPTL6, ANKRD10, ANKRD17, ANKRD29, ANKZF1, ANXA2R, ANXA4, AP1M1, AP1S1, AP4B1, APEX2, APOL2, APTX, AQP9, ARAP1, ARHGAP17, ARHGAP31, ARHGAP33, ARHGAP9, ARHGDIB, ARHGEF17, ARHGEF6, ARHGEF7, ARL2, ARL5B, ARRB1, ARRDC1, ARRDC2, ARV1, ASAH1, ASF1A, ASPHD2, ASPM, ATAD2, ATF3, ATG14, ATG16L2, ATG4A, ATG9A, ATMIN, ATOSA, ATOX1, ATP10D, ATP11C, ATP1B1, ATP5F1E, ATP5IF1, ATP5MG, ATP5MJ, ATP5PF, ATP6V0A1, ATP6V1C1, ATPAF1, ATPSCKMT, ATR, AUP1, AURKA, AZIN1, B3GALT6, B4GAT1, BANP, BCAR1, BCAT1, BCCIP, BCO1, BEND4, BEST1, BET1, BHLHE22, BLCAP, BLK, BLOC1S6, BLVRB, BMAL2, BMS1, BORCS6, BPNT1, BPNT2, BPTF, BRD3OS, BRIX1, BTBD2, BTBD3, BTN3A3, BYSL, C11orf68, C12orf57, C12orf60, C19orf44, C19orf53, C1GALT1C1, C1QBP, C1orf174, C1orf35, C2orf69, C2orf92, C3orf18, CA2, CAB39, CACNB3, CAD, CALCOCO1, CALCOCO2, CAMK2D, CAMK2G, CAMKK2, CAPN2, CARD14, CARMIL1, CBFA2T2, CBX5, CBX7, CCDC107, CCDC14, CCDC142, CCDC167, CCDC24, CCDC28B, CCDC85B, CCDC88B, CCDC88C, CCNA2, CCND1, CCND3, CCNI2, CCNL1, CCR7, CCT4, CCT5, CD164, CD244, CD274, CD300A, CD37, CD38, CD40, CD52, CD79B, CD82, CD83, CD96, CDC16, CDC25B, CDC25C, CDC42BPA, CDC42EP2, CDC42EP4, CDC42SE2, CDC50A, CDC6, CDCA3, CDCA5, CDK10, CDK13, CDK17, CDK2, CDK5R1, CDKN2C, CDKN2D, CDKN3, CDT1, CEMIP2, CENPP, CENPQ, CENPV, CENPW, CENPX, CEP135, CEP55, CERT1, CFAP68, CFAP73, CHAC2, CHD1, CHD6, CHL1, CHLSN, CHMP2A, CHMP4B, CHSY1, CIAO2A, CISH, CKAP2, CKLF, CLCN7, CLDN20, CLK4, CLSTN1, CLTB, CLYBL, CMPK2, CNKSR3, CNN3, CNNM4, CNST, COA3, COA7, COG2, COG7, COLQ, COMMD1, COMMD10, COMMD4, COMMD8, COPG1, COPRS, COQ3, COQ8B, CORO1B, CORO6, COX14, COX20, COX6B1, CPSF1, CPXM1, CRB3, CRIM1, CSE1L, CSNK1E, CSNK2A3, CSRNP1, CSTF2, CTC1, CTIF, CTR9, CTTN, CUEDC2, CUL4A, CWC22, CXorf38, CYBC1, CYP2R1, CYP2U1, CYRIB, CYS1, CZIB, DAZAP2, DBF4, DBNDD1, DBNL, DCLRE1B, DCTN1, DDB2, DDHD2, DDI2, DDX17, DDX28, DDX60, DDX60L, DELE1, DENND1B, DEPDC1B, DESI2, DFFA, DGKE, DHRS12, DHRS7B, DHX29, DHX34, DHX57, DHX58, DIAPH3, DLAT, DLGAP5, DMAC1, DMPK, DNAH1, DNAJB5, DNAJC18, DNAJC2, DOCK11, DPAGT1, DPM1, DPM3, DR1, DRC4, DTX3, DUSP10, DUT, DYNC1LI2, DYNC2I1, DZANK1, E2F2, E4F1, EAF2, EBF1, EBI3, EBP, ECHDC1, ECI2, EDRF1, EIF1AX, EIF2AK1, EIF2AK2, EIF2B3, EIF2S2, EIF3J, EIF3M, EIF4G1, EIF5, EIF5B, ELF1, ELF4, ELP6, EMC2, EMC8, EMG1, EMID1, EMILIN2, EML2, ENDOD1, ENDOG, ENO3, EPB41, EPB41L5, EPDR1, EPSTI1, ERAL1, ERCC5, ERCC6L, ERI3, ERLEC1, ERO1B, ESAM, ESCO1, ESCO2, ETFB, ETV3, ETV4, EVI2A, EXOC8, EXOSC2, EXOSC3, EZH1, EZH2, F12, F13A1, F2RL3, FAABTP, FAAP20, FAF2, FAM107B, FAM114A2, FAM174B, FAM199X, FAM217B, FAM221A, FANCE, FANCG, FARS2, FASTKD2, FBL, FBLN5, FBN1, FBXO11, FBXO5, FBXW7, FBXW9, FCHO1, FCRLB, FEM1C, FGD2, FGD3, FGF11, FGFR4, FGL2, FHIP2B, FIG4, FIP1L1, FKBP3, FKBP4, FLI1, FLNA, FOXK1, FOXK2, FOXRED2, FSAF1, FSCN1, FTSJ1, FUNDC1, FUOM, FUT4, FXN, FXYD2, FZD1, FZD5, GADD45B, GALK1, GALK2, GAPT, GAR1, GATA3, GATAD2A, GATB, GBP1, GBP3, GCC1, GCHFR, GCNT1, GDI1, GEMIN6, GFPT1, GGA1, GGCX, GGH, GHITM, GIMAP1, GLDC, GLRX3, GMFG, GMNN, GMPR, GMPR2, GNA15, GNAI3, GNAL, GNPNAT1, GOLGA1, GOLT1B, GOPC, GP1BA, GPATCH8, GPBP1, GPI, GPN2, GPR108, GPR155, GPR180, GPR68, GRAMD1A, GRIPAP1, GRN, GSAP, GSN, GSPT2, GSS, GSTP1, GSTZ1, GTF2F2, GUCY1B1, H1-2, H2AZ2, HAAO, HBEGF, HDAC1, HDDC2, HDDC3, HEATR3, HELZ2, HENMT1, HERC6, HERPUD1, HERPUD2, HES1, HES6, HEXB, HEXIM2, HEY1, HGS, HIGD2A, HINFP, HIVEP1, HJURP, HMCES, HMGB1, HMMR, HNRNPC, HNRNPF, HNRNPH1, HNRNPUL2, HOOK1, HOXB2, HPCAL1, HPS1, HS1BP3, HSD11B1L, HSD17B10, HSD17B14, HSD17B4, HSH2D, HSPH1, HTATSF1, HUWE1, HYLS1, IDH2, IDH3B, IER5, IFFO2, IFI44, IFI44L, IFIH1, IFIT2, IFIT3, IFIT5, IFT20, IGHMBP2, IGIP, IKZF1, IKZF3, IL10RA, IL10RB, IL15, IL15RA, IL1RAP, IL2RB, ILRUN, IMP4, INKA2, INPP5A, INPP5B, INPP5E, INTS13, IQCC, IQCK, IQUB, IRAK2, IRF2BPL, IRS1, ISOC1, ISYNA1, ITGAE, ITGAL, ITM2A, ITPR2, ITPRID2, ITPRIP, IZUMO4, JDP2, JMJD7-PLA2G4B, JMY, KAT2A, KAT6A, KAT6B, KAT8, KCNIP4, KCNN4, KCTD5, KDM4B, KDM6B, KDSR, KIAA1217, KIF11, KIF18A, KIF18B, KIF2C, KIF5B, KLF10, KLF6, KLHDC3, KLHL17, KMT2C, KRCC1, KYAT1, KYAT3, KYNU, LAMP2, LAMTOR1, LAMTOR2, LAMTOR3, LAMTOR4, LAPTM5, LAT2, LAX1, LCLAT1, LETMD1, LIG3, LITAF, LMTK3, LNPEP, LNX2, LONP1, LPAR2, LRCH1, LRP2BP, LRRC20, LRRC40, LRRC75B, LRRC8A, LRSAM1, LSM10, LSM3, LSM4, LSM5, LSM6, LSM8, LTN1, LY86, LYAR, LYPD5, LYRM4, LYRM7, LYSMD2, MACO1, MAD1L1, MADD, MALT1, MAN1A1, MAP1S, MAP2K2, MAP3K1, MAP3K13, MAP3K2, MAP3K20, MARCHF9, MARCKSL1, MARK3, MAST3, MAVS, MBLAC1, MBNL2, MBTPS2, MCM4, MCM7, MCMBP, MCOLN1, MCTP2, MCU, MDFIC, MDGA1, MEA1, MECR, MED21, MED7, MEF2A, MEGF8, MEGF9, METTL13, METTL4, MFAP1, MFHAS1, MFN2, MFSD8, MGAT3, MICAL1, MID1IP1, MIF4GD, MINAR1, MIPEP, MIS18A, MKNK2, MLF2, MLX, MMAB, MMD, MMGT1, MMP15, MND1, MNX1, MOB2, MOB3A, MORF4L1, MPHOSPH10, MRFAP1L1, MRFAP1L2, MRM2, MRM3, MRPL11, MRPL13, MRPL14, MRPL15, MRPL16, MRPL17, MRPL20, MRPL21, MRPL24, MRPL3, MRPL34, MRPL35, MRPL40, MRPL46, MRPL58, MRPS12, MRPS15, MRPS2, MRPS31, MRPS34, MRPS6, MRPS9, MSI2, MSMO1, MSRB1, MSS51, MSX1, MTA2, MTCH2, MTF1, MTIF2, MTLN, MTTP, MVP, MYH9, MYO18A, MYO6, MYO9A, N4BP2L1, NAA10, NAA35, NAALADL1, NACC2, NAF1, NAIF1, NANP, NARS1, NAT14, NAT9, NAXE, NBAS, NCAPD2, NCAPG, NCLN, NCOA2, NCOA5, NDC80, NDUFA12, NDUFA13, NDUFA8, NDUFAF2, NDUFAF6, NDUFAF8, NDUFB1, NDUFB3, NDUFS1, NDUFS5, NEIL1, NEK11, NEK2, NENF, NET1, NEURL3, NEUROG2, NFX1, NFYB, NID1, NINJ1, NIPA2, NKTR, NLRC3, NME3, NME9, NOD2, NOL7, NOP10, NOP53, NOP9, NOPCHAP1, NOTCH1, NPHP4, NPM3, NPRL3, NR1H2, NRAS, NSMCE1, NT5E, NTAQ1, NUCLEOLIN, NUDCD2, NUDT1, NUDT15, NUDT2, NUDT22, NUDT7, NUDT9, NUFIP2, NUMB, NUP58, NUP98, NUS1, OAS2, OPA3, ORMDL2, OSBPL3, OSBPL7, OTUD1, OTUD3, OVGP1, OXER1, OXSM, P3H1, PABPC1L, PABPC3, PAF1, PAFAH1B3, PAICS, PAIP2, PAK1IP1, PARD3, PARL, PARP14, PARP2, PARP3, PARPBP, PARS2, PARVB, PBRM1, PCED1A, PCLAF, PCMT1, PCMTD1, PCYOX1L, PDCD2L, PDE4B, PDIA4, PDLIM1, PDP1, PDSS1, PEPD, PER1, PEX14, PGLS, PGPEP1, PHACTR4, PHB1, PHB2, PHF14, PHF23, PHF6, PHIP, PHLPP1, PI4K2A, PIGN, PIGQ, PIGV, PIH1D1, PIK3R1, PIK3R5, PIM1, PIM2, PITPNC1, PLA1A, PLAAT4, PLAGL1, PLCD3, PLCG2, PLD1, PLEK, PLEKHB2, PLEKHG2, PLEKHG7, PLEKHH3, PLEKHM2, PLIN2, PLK1, PLSCR1, PLXNB2, PMAIP1, PNPLA7, POFUT2, POLA2, POLB, POLD2, POLD4, POLE2, POLH, POLR1F, POLR2I, POLR3E, POLR3GL, POLR3K, POMT1, POP4, POP5, POP7, POU2F2, PPFIBP2, PPIA, PPIH, PPM1B, PPM1F, PPP1R15B, PPP1R26, PPP1R3E, PPP2CA, PPP3CA, PPP6C, PPT1, PRDM1, PRDX5, PRDX6, PRICKLE3, PRMT3, PRMT6, PROCA1, PRPF18, PRPF19, PRPF38A, PRPF38B, PRPSAP1, PRR11, PRR7, PRRG4, PRXL2C, PSD4, PSMA2, PSMB2, PSMB4, PSMC5, PSME4, PSPC1, PSRC1, PTAFR, PTGES2, PTK2B, PTOV1, PTPN2, PTPN6, PTRH2, PURB, PUS1, PUSL1, PWWP2A, PWWP2B, PWWP3A, PYROXD1, QPRT, QSOX2, RAB11FIP2, RAB11FIP4, RAB12, RAB20, RAB24, RAB30, RAB33A, RAB9A, RAB9B, RAD23A, RAI1, RALGAPA2, RALGPS1, RAN, RANBP2, RAP2A, RAPGEF2, RAPGEF5, RARS1, RB1, RBBP5, RBBP8, RBL2, RBM14, RBM18, RCBTB1, RCCD1, RDH10, RDH14, RELCH, RENBP, RERE, RETREG3, REXO2, RFC3, RFC4, RFESD, RFX2, RFXANK, RGCC, RGS10, RGS19, RHBDF2, RHOB, RHOBTB2, RHOC, RHOQ, RHPN1, RHPN2, RIC1, RIC8B, RIMS3, RIOK1, RIOK3, RIPOR1, RIPPLY3, RMC1, RMI1, RNASEH2B, RNASET2, RNF122, RNF135, RNF169, RNF187, RNF220, RNF38, RNF44, RNF6, RNLS, RNPC3, RO60, ROGDI, RP9, RPAIN, RPL21, RPL27A, RPL29, RPL34, RPL37, RPL37A, RPL41, RPL5, RPL6, RPP25L, RPP38, RPS11, RPS13, RPS24, RPS6KB2, RPS6KC1, RPS8, RPSA, RRAGA, RRAS, RRP36, RSAD2, RTL10, RTN2, RTN3, RUBCN, RUBCNL, RUNX1, RUNX3, RYBP, S100A4, S100A6, SAC3D1, SACK1D, SAMD10, SAMD4B, SAMD9, SAMD9L, SASS6, SCAMP4, SCARB1, SCIMP, SCML1, SDHAF2, SEC24A, SEC63, SEH1L, SELENOF, SELENOO, SEMA4C, SEMA7A, SENP8, SEPSECS, SEPTIN8, SERINC1, SERINC2, SERPINI1, SETDB1, SETDB2, SFI1, SGMS2, SGPP2, SH2B1, SH2D5, SH3BP1, SH3GL1, SH3PXD2A, SH3YL1, SHFL, SHMT1, SIDT1, SIDT2, SIN3B, SIVA1, SKIC8, SLAMF1, SLAMF7, SLC12A2, SLC16A13, SLC16A3, SLC16A5, SLC25A1, SLC25A10, SLC25A11, SLC25A17, SLC25A22, SLC25A28, SLC25A39, SLC25A4, SLC26A2, SLC26A6, SLC27A1, SLC27A5, SLC2A6, SLC35E4, SLC37A1, SLC38A2, SLC39A3, SLC41A3, SLC44A2, SLC45A3, SLC46A3, SLC49A4, SLC5A3, SLC68A1, SLCO5A1, SLK, SLX4, SMAD7, SMAD9, SMAP1, SMARCA4, SMC2, SMCO4, SMIM12, SMIM13, SMIM19, SNAI3, SNAP29, SNAPC4, SNAPC5, SNAPIN, SNF8, SNIP1, SNN, SNRPA, SNRPD1, SNRPD2, SNX10, SNX11, SNX17, SNX2, SNX24, SNX4, SON, SORBS3, SORL1, SOX9, SP140, SPAG1, SPATA13, SPATA2, SPATS2L, SPCS3, SPDYA, SPG7, SPIN3, SPRY1, SPRY2, SPRY4, SPTSSA, SREBF2, SRFBP1, SRSF5, SRSF7, SSH1, SSR1, SSRP1, ST3GAL1, ST6GAL1, ST8SIA5, STAMBPL1, STAP1, STAT2, STEAP3, STIM1, STK10, STK36, STOML2, STX1A, STX3, STXBP2, STXBP5, SUCLA2, SUCLG1, SUGP2, SUN1, SUPT4H1, SURF2, SURF6, SWI5, SWT1, SYBU, SYNM, TAF1A, TAF5, TAFAZZIN, TAOK3, TAPT1, TATDN3, TAX1BP3, TBC1D10C, TBC1D17, TBC1D22B, TBC1D9, TBX19, TCIRG1, TCTA, TCTN3, TDP2, TEFM, TESK2, TEX30, TFB1M, TFB2M, TFEB, TGFBR3, TGS1, THAP1, THEM6, THOC1, THRAP3, THUMPD2, THYN1, TIAL1, TICAM1, TICRR, TIGAR, TIMELESS, TIMM10, TIMM8B, TJAP1, TKFC, TLCD1, TM7SF2, TM9SF2, TM9SF3, TMA16, TMCC3, TMED7, TMED8, TMEM117, TMEM123, TMEM134, TMEM138, TMEM140, TMEM141, TMEM143, TMEM150A, TMEM167A, TMEM177, TMEM181, TMEM184C, TMEM186, TMEM209, TMEM219, TMEM268, TMEM38A, TMEM39A, TMEM43, TMEM64, TMEM68, TMEM80, TMEM81, TMEM86B, TMEM91, TMX4, TNFAIP8, TNFRSF11A, TNFRSF13B, TNFRSF17, TNFRSF9, TNFSF10, TNFSF12, TNFSF13B, TOP6BL, TP53I3, TPMT, TPRKB, TPST1, TPT1, TRAM2, TRANK1, TRAPPC2L, TRAPPC6A, TRAPPC8, TRDMT1, TRIAP1, TRIM13, TRIM21, TRIM22, TRIM33, TRIM38, TRIM44, TRIM46, TRIM56, TRIM65, TRIO, TRIP13, TRIP4, TRIP6, TRMT1, TRMT5, TRPS1, TRPV2, TRUB1, TSEN15, TSNAX, TSPAN33, TSPAN4, TSPO, TSPYL5, TSSC4, TTC1, TTC7A, TTC9, TTK, TTYH3, TUBB4B, TUBG1, TUG1, TUT7, TXN2, TXNDC12, TXNDC17, TXNDC5, TXNDC9, TYK2, UAP1L1, UBA52, UBA7, UBALD1, UBAP1, UBE2D2, UBE2D4, UBE2E2, UBE2J1, UBE2L6, UBE2T, UBE3D, UBIAD1, UBL7, UBQLN1, UBXN1, UBXN4, UHMK1, UNC119B, UNC13D, UPF1, UQCR10, UQCRB, USP14, USP16, USP25, USP6NL, UTP11, VAMP5, VBP1, VCPIP1, VIM, VPS13C, VPS25, VPS36, VPS41, VPS4B, VPS54, VTA1, VWCE, WASHC2C, WASHC4, WBP1L, WDR13, WDR18, WDR24, WDR4, WDR44, WDR45B, WDR59, WDR73, WDR97, WIPF1, WNT10A, WSB1, XAF1, XRCC5, XRN1, XYLB, XYLT1, YAE1, YIPF5, YJU2B, YME1L1, YPEL3, YRDC, YWHAZ, ZBED4, ZBED5, ZBED8, ZBTB33, ZBTB34, ZBTB39, ZBTB41, ZBTB42, ZBTB45, ZBTB5, ZC3H12A, ZC3H12B, ZC3H12D, ZC3H18, ZC3HAV1L, ZC3HC1, ZCCHC17, ZCCHC18, ZCWPW2, ZDHHC13, ZDHHC2, ZDHHC8, ZFAND3, ZFP3, ZMAT5, ZMPSTE24, ZNF101, ZNF106, ZNF181, ZNF214, ZNF215, ZNF22, ZNF225, ZNF232, ZNF256, ZNF266, ZNF280C, ZNF280D, ZNF283, ZNF292, ZNF30, ZNF32, ZNF333, ZNF350, ZNF354C, ZNF407, ZNF418, ZNF441, ZNF444, ZNF446, ZNF507, ZNF524, ZNF543, ZNF57, ZNF579, ZNF581, ZNF597, ZNF598, ZNF606, ZNF616, ZNF629, ZNF646, ZNF687, ZNF692, ZNF699, ZNF700, ZNF740, ZNF75A, ZNF75D, ZNF772, ZNF792, ZNF800, ZNF827, ZNF830, ZNF878, ZSCAN16, ZSCAN21, ZSWIM8, ZW10, ZWILCH, ZWINT, ZXDA
Column: 41467_2019_13762_MOESM11_ESM.xlsx-Supplementary_Data_8-Unnamed_3; 41467_2019_13762_MOESM10_ESM.xlsx-Supplementary_Data_7-Unnamed_3
Caption: this we fitted interactions between the predicted expression of both genes. From this analysis 2**8**  Supplementary Data 8

Paper: PMC6969137 (part 5 of 11)
